Paper: PMC2688235
Source: Rummagene, which extracts columns of genes from supplementary tables. Genes are given as human symbols even where the study used another organism, and not in the table's order.

Column: ar2589.nxml--Gene
Caption: As TLR1 and TLR**6**  Transmission disequilibrium test for TLR1–TLR6 haplotypes (rs5743618–rs5743594–rs5743810)Haplotype (frequency >5%)GCCGCTGTCTCC
Genes (5): TLR1, TLR2, TLR4, TLR6, TLR9
